Paper: PMC8423434 (part 2 of 3)
Gene lists read by software from the paper's tables and supplementary files (Rummagene). Names were converted to human gene symbols, whatever the organism studied; row order is not kept.

Column: mmc7.xlsx-OCT4_HENSM-Genes_n_666
Genes (451): A4GALT ABCA1 ACTR3B ADA2 ADAMTS10 ADCYAP1 ADGRB3 ADGRG2 ADRA2C AFF2 AHCY AHI1 AKAP6 AKIRIN1 ALDH1A2 ALKAL1 ANAPC10 ANKRD7 AP3B1 APOBEC3D APOBEC3F ARHGEF10L ARHGEF38 ARID1B ARMC2 ASH2L ASIC2 ASIP ATP6AP2 ATRX ATXN7L3B B3GNT7 B4GALT4 BANP BBS10 BCOR BDH1 BEX4 BHLHE22 BMP4 BORA BRINP2 BRS3 BUD13 C13orf42 C18orf63 C3orf80 C9orf85 CA13 CACNA2D1 CADPS CAPN3 CBY2 CCDC148 CCDC33 CCDC88A CCNJL CD200 CD82 CD99L2 CDH11 CDH2 CDH4 CDYL CFAP47 CHN1 CLDN2 CLDN9 CLEC3A CLEC5A CLPS CLSTN2 CNOT12 CNTN5 COLEC12 COXFA4L2 CPXCR1 CSF3R CTNNA2 CYP46A1 DACH1 DAGLB DDI2 DDR2 DDX18 DDX43 DDX46 DENND1A DENND1B DLC1 DLX3 DMAC1 DNAJB6 DOCK3 DPP10 DPPA5 DRAM1 DSEL DUSP6 DUT DYNC1LI1 EDA EFHD2 EIF4EBP1 ELF2 ELL ELMO1 ELP1 EML1 EMP1 EPHA4 EPHB1 EQTN ERCC4 ESRRG ETV6 EXOSC5 FABP7 FAF1 FAM110B FAM111B FAM124A FAM222B FAM227B FAT4 FBRS FBXO32 FCHO1 FGF7 FHDC1 FHIT FLAD1 FLNB FLRT1 FLT3 FOXB1 FOXI3 FOXK1 FOXN3 FOXP1 FRK FRMD4B FTHL17 FURIN FUT9 GABRQ GALNT17 GALNT7 GALNT8 GALNTL6 GATA6 GBX2 GCFC2 GDAP1 GDE1 GDF11 GGACT GHSR GIMAP5 GOLGA4 GPC4 GPR174 GPRC5B GRIP1 GRPR GSDME GSTA3 GSX2 HELZ HEPH HEY2 HHAT HK3 HPCAL4 HS3ST4 HSD17B4 IFITM3 IL15 IL20RA IMPG1 INO80D INTS6L ITPRID1 JAG2 JARID2 KANK4 KCNMB4 KDELR2 KIAA1217 KIF21A KIFBP KLF13 KLF17 KLF5 KRT10 LALBA LAMB1 LANCL3 LBR LDB2 LEFTY1 LEFTY2 LGI2 LHFPL1 LHX8 LILRA5 LMBRD1 LMX1B LNPK LRFN3 LRFN5 LRIG1 LRRC41 LRRC4C LRRIQ3 LUZP4 LYN MAN1C1 MAP4K5 MARCKS MBNL3 MBP MC4R MED12 MIS18BP1 MOCS1 MPC1 MRGPRX1 MRPL20 MRPS5 MYO1E MYO3B NAA20 NAGA NANOG NAV2 NAV3 NBEA NCAM2 NCOA3 NCOR2 NDST4 NDUFV2 NFE2L1 NIBAN1 NKAIN2 NKAIN3 NLRP2B NMNAT2 NOBOX NOVA2 NR2F2 NR5A2 NR6A1 NRARP NRROS NRXN1 NTRK3 NXN OLAH OPRK1 OR9K2 OSTN OTUD3 OXSR1 PABPC4L PAK1 PCBP1 PCDH10 PCDH9 PCLAF PEA15 PEAK1 PEBP4 PEG10 PHC1 PHIP PHLDA1 PIK3R3 PIM1 PIM2 PIP5K1C PIPOX PKP2 PLCL2 PLG PLPP3 PMAIP1 PMFBP1 POMK POU3F1 POU3F2 POU5F1 PPEF2 PPP1R12B PPP1R3A PPP4R3C PRDM14 PRDM5 PRICKLE1 PRKAR2A PRPS1 PRRC2C PRSS48 PSAT1 PSORS1C2 PSRC1 PTGFRN PTPDC1 RAC2 RAD51AP2 RAD51B RALGAPA2 RAPGEF2 RBFOX1 RBM39 RBPJ RCC2 RERE REST RGMA RGPD3 RGS6 RHBDL3 RIMS2 RNASET2 RNF220 RNGTT ROBO2 RORA RSF1 RTN4IP1 RTP4 RUNX1 SAMD5 SASH1 SCGB3A2 SCHIP1 SCN2A SEMA3A SEMA6D SEPHS1 SERF1A SFRP2 SGK1 SHB SHCBP1L SHISA2 SHROOM2 SIAH2 SKOR1 SLBP SLC13A1 SLC15A2 SLC22A16 SLC25A4 SLC2A14 SLC35D3 SLC35F6 SLC38A6 SLC3A1 SLC4A5 SLC60A2 SLITRK2 SLTM SMAD2 SMAD7 SMARCA1 SMARCA2 SMC6 SMIM10L2A SMPD1 SMPDL3A SMURF1 SNRPN SNX13 SNX16 SNX8 SORBS2 SOWAHD SOX11 SOX2 SOX5 SOX9 SPANXN4 SPATA7 SPIN2A SPINK2 SRC STAT3 STAU2 STOM STS SWAP70 SYNPR SYTL3 TCIM TCP11 TERF1 TESPA1 TFE3 THSD7B TMC5 TMEM114 TMEM132D TMEM135 TMEM161B TMEM181 TMPRSS11E TOMM7 TP53BP2 TPH2 TRABD2A TRDN TRIM42 TRPC7 TSEN15 TSN UBA1 UBE2D2 UGT1A6 UGT8 UMPS UQCR10 UST VCX3A VIT VWDE WAPL WDR49 WDR74 WEE1 WEE2 WNT5B WWTR1 YIPF5 ZAP70 ZBED11 ZBTB4 ZMIZ2 ZNF277 ZNF322 ZNF385B ZNF385C ZNF483 ZNF521 ZNF658 ZNF7 ZNF717 ZSCAN5A ZYG11A

Column: mmc7.xlsx-OCT4_Primed-Genes_n_912
Genes (625): A4GALT ABCA1 ABCA12 ABCC12 ABLIM2 ACTL7B ACTR3B ADA2 ADAMTS10 ADCY8 ADCYAP1 ADGRB3 ADGRG2 ADGRG7 ADRA2C AFAP1L2 AFF1 AFF2 AGTR2 AHCY AHI1 AKAIN1 ALDH1A2 ANAPC10 ANK2 ANKRD1 ANKRD17 ANKRD36C ANOS1 ANXA1 ANXA5 AP2A2 AP3B1 APOBEC3D APOBEC3F APOL4 AQP4 ARHGAP32 ARHGAP42 ARHGEF10L ARHGEF12 ARHGEF38 ARID1B ARMC2 ARPC5 ASAP1 ASPNAT ATF7IP ATG10 ATP6AP2 ATP8A2 ATRX B3GNT7 B4GALT5 BCKDHB BCL11A BCOR BDH1 BEX4 BHLHE22 BLCAP BMP15 BMP2 BMP4 BMPR1A BMPR2 BMS1 BOD1L1 BORA BRI3 BRINP1 BRINP2 BRS3 BUB1 BUD13 C18orf63 C1GALT1 C1QL2 C1orf21 C3orf80 C7orf33 CA10 CACNA2D1 CACNG3 CADPS CALCRL CALD1 CAMK2D CANT1 CAPN3 CASZ1 CBLB CBY2 CCDC33 CCDC6 CCDC63 CCNH CD200 CD82 CD99L2 CDC14C CDH11 CDH18 CDH19 CDH2 CDH4 CDH8 CDK14 CDKN3 CDX1 CDYL CFAP157 CFAP47 CLDN2 CLDN9 CLEC3A CLEC4E CLEC5A CLINT1 CMC1 CMYA5 CNBD1 CNKSR2 CNOT12 CNTN5 CNTNAP5 COBL COL15A1 COL28A1 COL4A3 COLEC12 COXFA4L2 CPEB4 CPXCR1 CPXM2 CRYGN CTAG1A CTNNB1 CTPS2 CUL1 CYLC2 CYP46A1 DACH1 DAGLB DDAH1 DDR2 DDX18 DDX43 DDX46 DEFB114 DEFB115 DENND1A DENND1B DLC1 DMAC1 DNAH14 DNAJB6 DOCK3 DPH6 DPP10 DPPA5 DSC3 DUSP29 DUSP6 DYNC1I1 DYSF E2F7 EFHC2 EFHD2 EFS EIF1B ELF2 ELL ELMO1 ELP3 EML1 EMP1 ENTREP2 EPB41L5 EPHA4 EPHB1 EQTN ESM1 ESR1 ESRRG ETS1 ETV6 FABP7 FAM110B FAM111B FAM135B FAM163A FAM219A FAM222B FAM227B FAM78B FAT4 FBN3 FBRS FBXO32 FCHO1 FEZF1 FGF7 FGFBP2 FHDC1 FHIP1A FLAD1 FLRT1 FOXI3 FOXN2 FOXP1 FUT9 FZD7 GABRA5 GABRQ GALNT17 GALNTL6 GAS1 GBA1 GBX2 GCFC2 GDAP1 GDE1 GDI2 GFPT1 GFRAL GGACT GHSR GIMAP5 GJA8 GOLGA4 GPAT3 GPC1 GPC4 GPD2 GPRC5B GRHL3 GRIA1 GSDME GSTA3 GSX2 GUCY2F HAO2 HBP1 HCN4 HCRTR2 HDAC2 HELT HHAT HHIPL2 HIKESHI HNRNPA3 HOXA1 HOXA2 HOXB1 HOXD12 HPCAL4 HS3ST4 HS3ST5 HSD17B4 HTR1F HTR2C HYDIN ICE1 IDH3A IFITM3 IL1R1 IL1RAP IL20RA IMPG1 INO80D INSC INSIG1 INTS6L ITPRID1 ITPRIP JAG2 JARID2 KANK4 KCND2 KCNJ2 KCNMB4 KCNN2 KCNU1 KDELR2 KDM2B KDM4A KIAA1217 KIF21A KIFBP KLF13 KLF7 LAMA2 LAMA3 LAMB1 LAMB4 LANCL2 LANCL3 LARGE2 LAX1 LBR LDB2 LEFTY1 LEFTY2 LGI2 LHFPL1 LHX8 LIMCH1 LMBR1 LMBRD1 LMX1B LNPK LRFN3 LRFN5 LRIG1 LRMDA LRRC70 LRRFIP1 LRRIQ3 LRRN2 LRRN3 LSM11 LY96 LYN LYRM2 LYZL1 MAD2L1 MAGED2 MALRD1 MAPKAP1 MARCKS MBNL3 MBP MC4R MCTP2 MED12 MEF2D MFAP3 MID1 MIS18BP1 MMS22L MOCS1 MPC1 MRGPRX1 MRPL19 MRPL20 MRPS5 MYO1E MYPN NAA20 NADSYN1 NAGA NANOG NAT1 NAV2 NAV3 NBEA NCAM2 NCAN NCOR2 NDUFV2 NEDD4L NEGR1 NIPA2 NKAIN2 NKAIN3 NMNAT2 NOBOX NOL4 NOVA1 NOVA2 NR2F2 NR5A2 NRARP NRXN1 NSD1 NTRK2 NTRK3 NXN OBI1 OPALIN OPRK1 OR4C12 OSTF1 OTUD3 OXSR1 PABIR1 PAK1 PARVB PAX9 PCBP1 PCDH18 PCDH7 PCDH9 PCSK2 PDCL3 PEG10 PHC1 PHIP PHLDA1 PIK3R3 PIM1 PIP5K1C PITPNM3 PKIA PLAAT5 PLCH1 PLEKHG2 PLEKHG6 PLG PLXNA2 PMAIP1 PMFBP1 POU3F1 POU3F2 POU3F4 POU5F1 PPP1R12B PPP1R1B PPP1R3A PPP2R2C PPP4R3C PRDM14 PRDM5 PRG4 PRICKLE1 PRIMA1 PRKAG2 PRNP PRRC2C PRSS48 PSAT1 PTCH1 PTCHD4 PTER PTPDC1 PTPRG PTPRZ1 RAC2 RAD51AP2 RALGAPA2 RAP2C RAPGEF2 RASGRF2 RBFOX1 RBM20 RBM39 RCC2 RERE REST RFX8 RGMA RGS6 RHBDL3 RHOU RND3 RNF169 RNF212B RNF220 ROBO1 RORA RPGRIP1 RPH3A RPP25L RRAS2 RTL3 RTP4 RXFP2 SALL3 SAMD4A SAMD5 SASH1 SCHIP1 SCN2A SDK1 SEM1 SEMA3A SEMA3E SEPHS1 SERF1A SFRP2 SFXN1 SGK1 SH3PXD2B SHB SHCBP1L SHISA2 SHROOM2 SLBP SLC10A2 SLC13A1 SLC15A2 SLC22A1 SLC22A16 SLC26A7 SLC2A14 SLC35D3 SLC38A6 SLC4A5 SLC4A7 SLC60A2 SLCO3A1 SLITRK2 SLMAP SLTM SMAD2 SMAD7 SMARCA1 SMARCA2 SMIM10L2A SMN2 SMPD1 SMPDL3A SMURF1 SMYD3 SNAI2 SNRPN SNX13 SNX16 SNX5 SNX8 SORBS2 SORCS1 SOX11 SOX2 SOX9 SPANXN4 SPATA13 SPIN2A SPINK2 SRC SRRM4 SRSF4 SS18 SSR3 STAT3 STAU2 STIM2 STXBP5 SULF2 SUMO1 SYNDIG1 SYNPR TAFA2 TARS1 TBPL1 TBX15 TBX18 TBXT TDRD5 TENM1 TENM2 TERF1 TESPA1 TFAP2C TGIF2LX THSD7B TIAM2 TLK1 TMEM117 TMEM132D TMEM144 TMEM161B TMEM200C TMEM47 TMPRSS11E TNFSF14 TOM1L1 TP53BP2 TPTE TRABD2A TRDN TRIM42 TRIM71 TRMT11 TSEN15 TSHZ2 TSN TSPAN13 TUSC1 UBA1 UBD UBE2D2 UBE2V1 UGGT2 UGT8 UMPS UNC5D USP7 UST UTS2 VCAM1 VCX3A VIT VOPP1 VWDE WAPL WDFY3 WEE1 WNT5B WNT8A WWOX XCL1 XIAP XIRP2 YWHAZ ZBED11 ZBTB37 ZBTB4 ZC3H13 ZCCHC13 ZFAND3 ZMIZ2 ZNF24 ZNF343 ZNF366 ZNF385B ZNF521 ZNF572 ZNF608 ZNF7 ZNF717 ZNF79 ZSCAN2 ZSCAN5A

Column: mmc7.xlsx-SOX2_HENSM-Genes_n_2733
Genes (1808): A2ML1 A4GALT ABCA1 ABCA3 ABCB5 ABCC1 ABCC4 ABHD10 ABLIM2 ABTB3 ACADSB ACCS ACOT8 ACOXL ACSL3 ACTBL2 ACTN1 ACTN2 ACTR2 ACTR3B ACVR1 ADA ADA2 ADAM2 ADAM28 ADAMTS16 ADAMTS8 ADAP1 ADAR ADAT2 ADCY1 ADCY5 ADCY8 ADCYAP1 ADGRB3 ADGRG2 ADGRG4 ADGRL3 ADRA2C AEBP2 AFF1 AFF2 AGO1 AGTPBP1 AJAP1 AK4 AKAIN1 AKAP13 AKAP3 AKAP6 AKAP7 AKIRIN1 ALCAM ALDH1A2 ALDH1A3 ALG10 ALG10B ALKAL1 ALPG ALPK2 AMBRA1 ANAPC10 ANAPC4 ANGPT1 ANK2 ANKRD1 ANKRD30BL ANKRD40 ANKRD6 ANKS1B ANO5 ANO6 ANOS1 ANXA10 ANXA2 ANXA5 AP2A1 AP2A2 AP3B1 APELA APLNR APOA1 APOBEC3D APOBEC3F APOBEC3G APP AR ARB2A ARHGAP15 ARHGAP42 ARHGAP6 ARHGEF12 ARHGEF3 ARHGEF38 ARHGEF6 ARID1B ARL15 ARL4A ARL8B ARMCX2 ARRDC3 ARSL ARX ASAP1 ASAP2 ASH2L ASIC2 ASIP ASPNAT ASXL3 ATE1 ATF7IP2 ATG2B ATL2 ATOH1 ATOSA ATP1A1 ATP6AP2 ATP6V0A4 ATP6V1A ATP8A2 ATPSCKMT ATRX ATXN3 ATXN7L1 AUTS2 AVL9 AXIN2 AZIN1 B3GNT2 B3GNT7 B4GALT4 BAG3 BAGE BAGE5 BAMBI BANP BARHL2 BASP1 BBS9 BCAT1 BCHE BCKDHB BCL2L14 BCL7A BCOR BDH1 BDNF BEND3 BEND5 BEX4 BFAR BHLHA9 BICD1 BICRA BLTP3B BMP2 BMP2K BMP4 BMP5 BMP6 BMPER BMS1 BNC2 BOD1L1 BRINP1 BRINP2 BRINP3 BRWD3 BTBD2 BTBD7 BTG2 BUB1 BUD13 C10orf105 C11orf21 C11orf87 C13orf42 C14orf132 C18orf54 C1GALT1 C1R C1orf105 C1orf159 C1orf21 C1orf94 C5orf58 C7orf25 C7orf33 C7orf57 C9orf85 CA10 CAAP1 CACHD1 CACNA2D1 CACNG3 CADPS CALB2 CALCRL CALN1 CAMKMT CANT1 CAPN2 CAPN3 CAPZA2 CARMIL1 CASK CAVIN3 CBY2 CCDC117 CCDC138 CCDC148 CCDC170 CCDC182 CCDC33 CCDC34 CCDC88A CCDC9 CCL1 CCN2 CCND3 CCNH CCT8L2 CCZ1B CD200 CD36 CD5L CD99L2 CDAN1 CDC123 CDC25A CDC42 CDC42EP3 CDH11 CDH13 CDH18 CDH19 CDH2 CDH4 CDH6 CDH7 CDH8 CDIN1 CDK13 CDK17 CDK20 CDK5R1 CDK5RAP2 CDK6 CDKAL1 CDKN3 CDON CDRT15 CDX2 CDX4 CEBPZ CECR2 CELF3 CELF4 CELSR1 CEMIP2 CENPO CEP112 CER1 CFAP20DC CFAP418 CFAP54 CFAP95 CFHR4 CHD9 CHEK2 CHGB CHN1 CHP2 CHST8 CIMAP3 CINP CISD2 CITED2 CLASP2 CLCN5 CLDN1 CLDN18 CLDN3 CLEC19A CLEC3A CLEC4D CLEC4E CLEC5A CLIC5 CLINT1 CLMP CLRN1 CLSTN2 CNBD1 CNGA1 CNKSR2 CNKSR3 CNN3 CNOT11 CNOT6L CNTF CNTN4 CNTN5 CNTN6 CNTNAP5 COA1 COBL COL17A1 COL22A1 COL2A1 COL4A6 COLEC12 COLGALT2 COP1 CORO2B COX20 CP CPA2 CPA6 CPAP CPEB4 CPNE5 CPO CPXCR1 CR1L CRACD CRACR2A CRADD CREB1 CRHR1 CRIPTO CRISP1 CRP CRTC3 CRYGB CRYGN CSF1 CSF3R CSGALNACT1 CSMD3 CSRNP3 CSRP2 CSTF2T CT47B1 CTAGE1 CTAGE9 CTNNA2 CTSO CTTN CUL2 CWC15 CWC22 CXADR CXCL17 CXXC4 CXorf58 CYB561 CYP27A1 CYP2S1 CYP4F12 CYP7B1 DAAM1 DACH1 DACT1 DAGLB DAOA DAP DAPK1 DAPL1 DAZL DCAF4L1 DCAF8L1 DCC DCN DCP2 DDAH1 DDR2 DDX18 DDX3X DDX43 DDX46 DDX53 DDX60 DEFB115 DEFB116 DENND1A DENND1B DENND4C DENND5A DERL1 DGKH DGKI DHRS7B DIPK2A DLD DLG2 DLGAP1 DMAC1 DMD DMRTA2 DMXL1 DNAAF11 DNAH14 DNAJB6 DNAJC13 DNAJC25 DND1 DNER DNMBP DNMT3B DOCK3 DOK5 DPP10 DPPA4 DPPA5 DPYD DPYSL3 DRAM1 DSCAM DSEL DSP DTNBP1 DUSP10 DUSP12 DUSP16 DUSP23 DUSP6 DUT DYM DYNC1LI1 DYRK1A E2F7 EBF1 EBF2 ECE1 EDA EDDM3B EDIL3 EDNRA EEF2KMT EEPD1 EFHD2 EFNA5 EHMT1 EIF1B EIF4EBP1 ELAPOR1 ELF2 ELMO1 ELSPBP1 EMID1 EML1 EMP1 EMSY ENOX1 ENPEP ENSA ENTREP2 EOMES EPB41 EPC2 EPDR1 EPHA3 EPHA4 EPHA6 EPHA7 EPHB1 EPRS1 EQTN ERC1 ERI1 ERO1A ESR2 ESRRG ETS1 ETS2 ETV6 EVI5 EXOC6 EXOC6B EXOSC9 EXT1 EYA1 EYA4 F11 FA2H FAAH2 FABP12 FABP6 FAF1 FAM107A FAM111B FAM120B FAM124A FAM133A FAM133B FAM135B FAM161A FAM163A FAM174B FAM187B FAM204A FAM222B FAM227A FAM227B FAM47A FAM47B FAM47C FAM78B FAM81B FANCB FANCF FAR2 FAT1 FAT4 FBP1 FBRS FBXO15 FBXO34 FBXO5 FBXO7 FBXW10B FBXW11 FCAMR FCHSD2 FEM1B FERD3L FEZF1 FEZF2 FGD3 FGD4 FGF1 FGF13 FGF16 FGF7 FGFBP2 FGFR1 FHDC1 FHIT FIGNL1 FILIP1L FLAD1 FLNB FLRT2 FLT3 FMN1 FMO2 FNDC3B FNIP1 FOXB2 FOXD4L5 FOXI3 FOXK1 FOXN2 FOXN3 FOXO1 FOXP1 FOXP2 FRG1 FRMD4B FRYL FSCB FST FSTL4 FTO FURIN FUT9 FUZ FZD5 FZD7 FZD8 FZD9 FZR1 GABRB3 GABRG2 GABRQ GABRR2 GAD2 GALK2 GALNT17 GALNT3 GALNT7 GAS1 GAS2L3 GAST GATA6 GBA3 GBX2 GC GCFC2 GCG GCKR GCNT2 GCSAM GDAP1 GDF11 GDPD4 GFPT1 GFRA1 GFRAL GGA3 GGACT GHRH GHSR GIMAP5 GJA1 GJA8 GLI2 GLI3 GLRA1 GLRB GLS GLYATL1 GMCL2 GMPR GNAI3 GNAL GNPTAB GOLGA4 GOLGA6A GOLGA6B GOLGA6C GOLGA6L2 GOLGA8A GORAB GOT2 GPAT3 GPATCH2 GPC4 GPC6 GPHN GPR174 GPR19 GPR21 GPR31 GPR52 GPR68 GPR85 GPRC6A GRAMD1C GRB10 GRB14 GRB2 GREB1L GRHL3 GRIA1 GRIA3 GRID2 GRIK2 GRIN2A GRIN2B GRIP1 GRK3 GRM3 GRPR GRXCR1 GSDME GSN GSTA3 GSX2 GTF2IRD1 GUCY1A2 GYPC H1-1 H2AC19 HACD4 HACE1 HBG2 HCN1 HCRTR1 HDAC8 HDAC9 HDGFL1 HEBP2 HECTD1 HELB HELZ HERC1 HESX1 HHAT HIF1A HIKESHI HIVEP2 HK3 HMCN1 HMGA2 HMGCR HMGN5 HNF1B HNF4G HNRNPU HOPX HOXB1 HPCAL1 HPCAL4 HPN HPSE HS3ST3A1 HS3ST4 HS3ST5 HSD17B4 HSPA12A HTR1F HTR2A HTR2C HUS1 HYDIN ICOS ID3 IER2 IER5 IFITM3 IFNAR2 IFRD1 IGF1 IGFBP1 IGSF1 IL13RA1 IL15 IL1B IL1RAP IL1RAPL1 IL20RB IL34 IL7R IMMP1L IMPG1 INHBA INO80D INPP4A INPP4B INSC IPCEF1 IPMK IPO7 IQGAP2 IQSEC3 IRS1 IRX6 ISL2 ITLN2 ITPKB ITPR2 ITPRID1 IVNS1ABP JADE1 JAM2 JARID2 JMY KANSL1 KAT2B KATNIP KCNA3 KCND2 KCNH7 KCNH8 KCNJ1 KCNJ2 KCNJ3 KCNJ6 KCNMB2 KCNMB4 KCNN2 KCTD16 KCTD3 KDM2B KDM4A KDM4C KDM5B KHDRBS1 KHDRBS3 KIAA0513 KIAA1217 KIAA1958 KIF15 KIF16B KIF21A KIF26B KIF2B KIF5C KIRREL1 KIZ KLF13 KLF17 KLF4 KLF5 KLF7 KLHL12 KLHL29 KLHL3 KLHL4 KMT2A KMT2C KRT10 KRT12 KRTDAP KSR2 KYAT1 L3MBTL3 LALBA LAMA2 LAMA3 LAMB1 LAMB4 LANCL3 LARGE1 LARGE2 LARP1B LARS2 LBP LDB2 LEFTY1 LEFTY2 LGR6 LHFPL1 LHFPL5 LHFPL6 LHX8 LILRA5 LIMCH1 LINGO1 LINGO2 LMNB1 LMNTD1 LMOD3 LMX1A LMX1B LNPK LOC389831 LOC728743 LOXHD1 LPAR1 LRFN5 LRIG1 LRMDA LRP1B LRP2BP LRRC41 LRRC4C LRRC52 LRRC7 LRRIQ3 LRRN1 LRRN2 LRRN3 LRRTM1 LRRTM3 LRRTM4 LUZP4 LY6H LYPD6B LYRM2 LYRM4 LYRM9 MACROH2A1 MAF MAGEB17 MAGEB2 MAGEC2 MAGED2 MAGEL2 MALSU1 MAMDC2 MAN1C1 MANEA MAOA MAP2 MAP2K4 MAP2K5 MAP3K1 MAP3K13 MAP3K4 MAP3K7 MAP4K3 MAP4K4 MAP7 MAPK10 MAPKAP1 MARCKS MBIP MBNL2 MBNL3 MBP MC2R MC4R MCHR1 MCM8 MED12 MED13 MED13L MED6 MEGF9 MEIS2 METTL14 MFHAS1 MGAT5 MID1 MINAR2 MINDY3 MIS18BP1 MKRN1 MLEC MMP16 MMUT MN1 MOBP MORC3 MORF4L2 MPC1 MPDZ MPLKIP MPPED2 MPZL1 MRAP2 MRC2 MRGPRX1 MRPL1 MRPL19 MRPL20 MRPS10 MRPS5 MRS2 MSGN1 MSH6 MSR1 MSTO1 MTA3 MTF2 MTHFD1L MTM1 MTMR1 MTMR8 MTNR1B MTTP MUC15 MUC4 MXI1 MYL4 MYLIP MYO1E MYO3B MYO5C MYOZ2 MYRIP MYSM1 MYZAP NAA20 NAALADL2 NAGA NAGK NALCN NALF2 NAMPT NANOG NARS2 NAV2 NBDY NBEA NBPF1 NBPF11 NBPF15 NBPF8 NCALD NCAPG NCOA1 NCOA3 NCOA5 NCOR2 NDST3 NDST4 NDUFAF5 NDUFS5 NDUFV2 NEIL3 NEK10 NEK11 NELL1 NES NETO2 NFASC NFE2L1 NFYC NHEJ1 NIBAN1 NINJ2 NKAIN1 NKAIN2 NKX1-1 NLK NLRC3 NLRP12 NLRP2B NMBR NMNAT2 NMUR2 NNMT NOBOX NOG NOL4 NOS1AP NOTCH2 NPAS3 NPBWR1 NPEPPS NPHS2 NPIPB5 NPSR1 NPY NR2C1 NR2F2 NR5A2 NR6A1 NRARP NRBF2 NRCAM NRG1 NRIP1 NRK NRP2 NRROS NRXN1 NRXN3 NSMAF NSMCE2 NSMCE3 NSUN4 NSUN7 NTMT2 NTN1 NTRK2 NTRK3 NUAK1 NUCKS1 NUDT12 NUF2 NUFIP1 NUP35 NVL NYAP2 OBI1 OCA2 OCSTAMP OFD1 OGN OLFML3 OLIG3 OMG ONECUT1 ONECUT2 OPCML OPTC OR11H1 OR2G2 OR2H2 OR4E1 OR4K1 OR4N2 OR5AR1 OR5B17 OR5H6 OR6A2 OR6Y1 OR9K2 OSBPL6 OSBPL8 OTX2 P2RY1 P2RY12 P4HTM PABPC4L PABPC5 PACSIN2 PAGE1 PAIP2B PAK1 PAK3 PAPSS2 PARD3 PARN PARP11 PARP15 PAWR PBX1 PBX3 PCCA PCDH1 PCDH10 PCDH11X PCDH19 PCDH7 PCDH9 PCDHAC2 PCDHGA5 PCLAF PCLO PCNX2 PDCL3 PDE1A PDE1B PDE3A PDE4B PDE4DIP PDGFRA PDHA1 PDK1 PDZD2 PDZRN4 PEA15 PEAK1 PEBP1 PEBP4 PEPD PEX5L PFKP PFN3 PGBD5 PGCKA1 PGM1 PHACTR2 PHC1 PHIP PHLDA1 PHTF2 PIK3AP1 PIK3CG PIK3R3 PIK3R4 PIM1 PIM2 PIM3 PIP5K1C PIPOX PITX2 PJA1 PKIA PKN2 PKP2 PLAAT1 PLAGL1 PLCB4 PLD5 PLD6 PLEKHA2 PLEKHA7 PLEKHB2 PLEKHG3 PLEKHG5 PLEKHG6 PLEKHM3 PLG PLOD2 PLPP3 PLPP7 PLS3 PLSCR1 PLXNA2 PLXNC1 PMAIP1 PNN PNPLA8 PODXL POLI POLR2M POM121L12 POU2F1 POU3F2 POU3F4 POU5F1 POU5F2 PPARGC1A PPAT PPBP PPEF2 PPFIA4 PPIAL4D PPM1B PPP1R12A PPP1R12B PPP1R17 PPP1R21 PPP1R2C PPP2R2B PPP2R5A PPP3CC PQBP1 PRDM1 PRDM14 PRDM5 PRELID2 PRELID3B PREX2 PRICKLE1 PRIMA1 PRKAG2 PRKAR2A PRKCA PRKCB PRKD1 PRKG2 PRMT2 PRMT2IP PRNP PRODH PROK2 PROM1 PROS1 PRPS1 PRR16 PRRC2B PRRC2C PRRG1 PRSS12 PRSS48 PRTG PRUNE2 PSAT1 PSEN2 PSIP1 PSMB1 PSMD9 PSORS1C2 PTCHD1 PTCHD4 PTER PTGFRN PTGR3 PTPDC1 PTPRB PTPRG PTPRN PTPRQ PTPRZ1 PTRHD1 PUF60 PUM2 PXDN PYDC2 RAB3C RAB3GAP1 RAB3GAP2 RAD51AP2 RAI14 RANBP17 RAP1GAP2 RAPGEF2 RASAL2 RASEF RASGRF2 RASL10B RASL11B RBFOX1 RBL1 RBM22 RBM26 RBM3 RBM43 RBMS3 RCC2 RCN1 REC114 REPS1 RERE RESF1 REST RETREG1 RFX3 RFX8 RGMA RGS17 RGS20 RGS6 RHBDD2 RHBDL3 RHOB RHOU RHOXF2B RIC1 RIF1 RIMS1 RIMS2 RIPK1 RLIM RMND5B RNASE6 RNASET2 RNF112 RNF125 RNF130 RNF144B RNF152 RNF20 RNF217 RNF220 RNF24 RNF32 RNF38 RNGTT ROBO1 ROBO2 ROR1 RORA RPA4 RPH3A RPL10L RPL21 RPS24 RPS6KA5 RPS6KC1 RPSA2 RRAGC RRAS2 RRM2B RSF1 RTBDN RTL3 RTN4IP1 RTP4 RUNX1 RUNX1T1 RUVBL1 RXFP2 RYBP S100A16 SACK1B SACM1L SACS SAE1 SAG SALL3 SALL4 SAMD4A SAMD5 SAMHD1 SAP130 SCAF4 SCG2 SCGB3A2 SCHIP1 SCN5A SDCBP SDHC SDK1 SEC14L1 SEC22B SEC61G SEC63 SEMA3A SEMA3D SEMA3E SEMA6D SEPHS1 SERBP1 SERF1A SERGEF SERINC5 SERTAD4 SETD7 SFRP2 SFSWAP SFXN1 SGK1 SGMS2 SGPP1 SGPP2 SH2B3 SH2D1A SH2D4B SH3RF1 SH3YL1 SHANK2 SHB SHCBP1L SHISA2 SHISA6 SHISA9 SHOX SHROOM2 SHROOM3 SI SIAH2 SIM1 SIN3A SINHCAF SIPA1L2 SIRPA SIX1 SIX2 SKAP2 SKOR1 SLA2 SLAIN2 SLAMF1 SLC13A1 SLC15A2 SLC16A7 SLC22A11 SLC22A16 SLC22A2 SLC23A2 SLC24A2 SLC25A25 SLC25A33 SLC25A4 SLC25A44 SLC27A6 SLC2A12 SLC2A13 SLC2A14 SLC2A3 SLC35A5 SLC35D3 SLC35E4 SLC35F1 SLC35F3 SLC35F6 SLC35G1 SLC36A2 SLC37A3 SLC38A4 SLC38A9 SLC3A1 SLC44A1 SLC45A1 SLC46A1 SLC5A12 SLC60A2 SLC6A14 SLC6A15 SLC6A6 SLC7A5 SLC8A1 SLC9A8 SLCO1A2 SLCO4C1 SLCO5A1 SLF1 SLITRK1 SLITRK2 SLITRK5 SLN SLTM SLX4IP SMAD6 SMAD7 SMARCA1 SMARCA2 SMC6 SMG7 SMIM10L2A SMIM21 SMIM31 SMLR1 SMN1 SMN2 SMPD1 SMPDL3A SMURF1 SNAI2 SNCG SNN SNRPN SNTB1 SNURF SNX13 SNX16 SNX19 SNX2 SNX5 SNX7 SNX9 SORBS2 SORL1 SOS1 SOWAHD SOX11 SOX14 SOX2 SOX3 SOX5 SOX6 SOX9 SP4 SP5 SPANXN1 SPATA45 SPATA7 SPATS2L SPCS3 SPDL1 SPEN SPHKAP SPIN2A SPIN4 SPINK2 SPIRE1 SPMIP10 SPON1 SPP1 SPP2 SPRED2 SPRY2 SPRY3 SPTLC1 SRP19 SRRM4 SRSF10 SRSF4 SS18 SSB SSTR1 SSX1 ST3GAL6 ST6GAL1 ST6GALNAC5 STAC3 STAG2 STAM2 STARD13 STARD9 STEAP4 STIM2 STK3 STK32A STK39 STMN1 STMN2 STN1 STOX2 STRADB STS STX16 STX17 STX18 STX2 STXBP3 STXBP6 SUCO SUFU SUPT20HL1 SUSD1 SUV39H2 SVOPL SWAP70 SWT1 SYBU SYK SYNDIG1 SYNE2 SYNPR SYT1 SYT2 SYTL3 TALDO1 TANC1 TANK TARS1 TASP1 TBC1D5 TBCA TBX18 TBX22 TBX3 TCEA1 TCEAL3 TCF20 TCF4 TCF7L1 TCIM TCL1B TCP11 TDRD5 TENM1 TENM3 TENM4 TENT5B TENT5C TERF1 TES TESPA1 TET2 TEX13A TEX44 TFAP2C TFDP2 TFG TFPI TGFA TGFB3 TGFBR2 TGIF1 TGIF2LX THADA THSD4 THSD7B THY1 TIAM2 TICRR TIMCC TIMP4 TINAG TLE1 TLK1 TLR5 TMC1 TMC5 TMEM114 TMEM117 TMEM132D TMEM135 TMEM144 TMEM161B TMEM167B TMEM171 TMEM18 TMEM225 TMEM64 TMEM65 TMPRSS11E TMPRSS5 TMTC1 TMTC2 TMX4 TNFAIP6 TNFRSF21 TNIP1 TNNI3K TNPO1 TNRC18 TNS3 TOB1 TOM1L1 TOMM7 TOX TP53TG3B TP53TG3F TPBG TPCN2 TPTE TRABD2A TRAF4 TRAPPC8 TRAPPC9 TRIB1 TRIM22 TRIM24 TRIM26 TRIM36 TRIM42 TRIM48 TRIM49B TRIM71 TRIO TRIP4 TRMT10C TRPC4AP TRPC7 TRPS1 TRUB1 TSEN15 TSHZ2 TSLIG1 TSLIG3A TSN TSPAN3 TSPAN8 TSPYL6 TTBK2 TTC29 TTC39B TUBB2A TUBGCP2 TULP4 TUNAR TUSC1 TUT7 TWSG1 TXLNG TYRP1 TYW2 UBAP2 UBE2D2 UBE2E1 UBE2E3 UBE2G1 UBE2Q2 UGGT2 UGT1A6 UGT3A2 UGT8 UMPS UNC80 UNC93A UPRT UQCR10 UQCRH UQCRHL USP1 USP15 USP28 USP7 UST UTRN UTS2 VASH2 VAT1L VCAN VCPKMT VCX VCX3A VDAC1 VENTX VGLL3 VIT VPS13A VPS37B VRK1 VSNL1 VWA8 VWC2 VWDE WARS1 WASF1 WASF3 WDFY1 WDFY3 WDR27 WDR33 WDR36 WDR49 WDR72 WEE1 WFDC8 WNT5B WWTR1 XIAP XIRP2 XKR4 XRCC2 XXYLT1 XYLT1 YAP1 YIPF5 YIPF6 YPEL2 ZAP70 ZBED11 ZBTB20 ZBTB33 ZBTB47 ZBTB7C ZBTB8B ZC3H12C ZC3H8 ZC3HAV1L ZCCHC13 ZCCHC3 ZCCHC7 ZDHHC14 ZDHHC15 ZFHX3 ZFP64 ZFYVE1 ZFYVE9 ZHX2 ZIC4 ZKSCAN2 ZMAT1 ZMAT2 ZMAT4 ZNF121 ZNF138 ZNF18 ZNF180 ZNF181 ZNF267 ZNF292 ZNF322 ZNF343 ZNF385B ZNF396 ZNF398 ZNF407 ZNF462 ZNF483 ZNF486 ZNF532 ZNF552 ZNF564 ZNF608 ZNF648 ZNF658 ZNF675 ZNF7 ZNF716 ZNF717 ZNF718 ZNF780A ZNF804B ZNF827 ZNF90 ZNF92 ZP4 ZPLD1 ZSCAN2 ZSCAN9 ZSWIM7 ZYG11A
